Paper: PMC3964809
Gene lists read by software from the paper's tables and supplementary files (Rummagene). Names were converted to human gene symbols, whatever the organism studied; row order is not kept.

Column: v1.xml-Table_1-Symbol
Genes (28): ARFGAP3, C1D, CYP2J2, EIF3C, GASK1B, GTPBP10, IGFLR1, IRF3, KLF2, MRPS30, NDUFB4, PRMT6, PSMG2, PSPH, PTGR2, PYROXD1, RAB33B, RASEF, SINHCAF, SLC52A3, TBCC, TMEM220, UBL5, VILL, YBEY, ZBTB1, ZCCHC10, ZNF654

Column: v1.xml-Table_2-Unnamed_0
Genes (20): C17orf75, CA12, CCDC170, COMMD4, DCPH1, ELP2, ESR1, FOXA1, GATA3, HEXIM2, HPN, MAGED2, P4HTM, POLB, SEMA3B, SIAH2, SLC39A6, TPRG1, UGCG, WWP1

Column: v1.xml-Table_3-Unnamed_0
Genes (20): BRIX1, CIP2A, CKM, HDDC2, HDHD5, MAD2L2, MINPP1, MRPL3, NADK2, NHEJ1, NIF3L1, NIPSNAP1, OIP5, PAIP1, PES1, RAD1, RASA1, SKP2, TADA1, UBQLN4
